Gene lists read by software from the paper's tables and supplementary files (Rummagene). Names were converted to human gene symbols, whatever the organism studied; row order is not kept.

Genes (1480): SLC28A3, DLG1, GABRE, DKC1, NGF, LATS1, CDHR5, DMRTA2, WNT5A, PLLP, CIAO3, CCR2, ADRA1A, PGAM4, ACVRL1, ADCYAP1, COL4A3, PIF1, S1PR1, NSD2, UBB, ACD, CYGB, IL6, FOXC1, FFAR2, CCR1, CSRP3, SCAI, KCNS2, IDI2, GABRA3, C6orf15, DAG1, CDKN1B, AP2A1, PLPP1, CBLN1, KIF11, METRN, PTS, RAB3A, BSN, KIF26B, FGF13, VSIG1, GCKR, FOXO3, SUPV3L1, IL25, TOP1, PARD3, GABBR1, BRSK2, NPY2R, PIK3CB, FLNA, SLC17A5, COL17A1, SMPD3, SLC67A1, RPL36A, PRG2, USP22, KPNB1, EGR1, SPCS2, NDUFB3, ELFN2, SMAD3, CD109, LMAN1, WDR35, HNRNPA2B1, AQP1, SRPRB, USP17L4, IL4, KCNJ2, OAS2, PPP2R3C, BDH2, RPS5, TTF2, LCE3C, NR2C2, HPGD, CENPU, GJB2, SLC25A24, SHC2, FGF14, GNRHR, TBX3, CASP4, EBI3, CPNE1, HDAC1, SLC38A11, HSF1, CLDN15, STN1, TAOK2, SUMO1, IFT25, PIK3R3, GLB1L2, SLC13A5, PI4KB, PLVAP, C4B, B4GALT4, CAV1, PSMA4, ARL6, DYDC2, EPHB6, C1RL, CAMK2N1, CXCL6, RGCC, CYFIP1, ADORA2A, LEP, PABPN1, PRKAA1, RABEPK, DLX2, CD70, PKD2, ACSF3, CNTRL, CHST15, L1CAM, IRX4, SOCS2, SLC34A1, OSR1, CREB1, RASAL1, AIF1L, PGLYRP2, DDIT3, RYR1, MSH2, IDH1, BCL2L1, RAD54B, RORC, AXIN2, TCF15, NRP2, AZU1, TRIM23, PSMA2, DVL1, EDEM2, HP1BP3, POLA2, CD209, NDST1, GUCA2B, TBXT, NAT10, NT5C1A, RAC1, PRKAR1A, FZD4, BBS1, DERL1, PRSS27, ICAM1, LDHAL6B, ZNF292, WNT11, PDX1, PAFAH1B1, CPEB3, KIFAP3, SH2D5, NAIP, CYP2E1, CAND1, ADD2, LIPI, KANSL3, XPO1, VGF, STOML2, HSP90AA1, SGK1, MTCH1, SLC37A4, TC2N, ABCC3, METRNL, HPS4, IRF8, FAM3C, EPO, MAPK7, KCNQ5, JAKMIP3, SSTR4, CEBPE, ELANE, C2CD3, LAMA3, HNF4A, VEGFB, ANLN, CBLN2, HOXC11, PIM2, LMF1, H3C4, NUCLEOLIN, XCL2, MC1R, LRP6, SKI, PTEN, GOLGA2, PIK3R4, RBL2, FGF2, TUBG2, SBDS, DDX1, ITGB3BP, KAT5, TIE1, TXNL1, TNIK, CETP, CIB1, DLG2, G3BP2, PTCH1, SLC40A1, KCNAB2, TNNT2, CRHR2, FGF20, SOSTDC1, HIC1, ASAP2, SLC8A3, H4C14, SLC2A3, GAD2, PNPLA7, PTPN2, RIOX1, TOR1A, LHCGR, HCRT, STXBP1, SHOX2, TEKT2, MPC1, SNAPIN, TNRC18, SORT1, PKN1, KRT6B, CENPV, NRROS, GRIN1, LCK, NOS1, METAP2, SLC13A3, SYNE3, EFNA2, JAG1, VAMP2, APOBEC3F, IGHMBP2, SH3PXD2B, MRPS11, PPAN, DEFB103A, RIPK1, NAA60, EPHA4, NPC2, ATP1A2, LIPF, NUP54, CYP4F22, AP4B1, PSMB8, FGFR1, NDEL1, FOSL2, NMB, CYP26A1, RDH10, MRRF, RYR2, RANBP3L, USP42, RFLNB, UAP1, CNR1, RPS19, HTR3B, BMP15, TRPM2, GPR26, BICD1, TRPV2, RIT2, GDE1, ALDH1L1, H3C15, RAG2, RPS11, PPARGC1A, RNMT, FOXN4, STAR, RB1, NR2C1, RPLP0, HSD17B4, ELMO1, SOX9, SMPD1, HMGA2, DYNLT4, SERPING1, ZNF335, CLDN11, MRPL54, STAT3, PKNOX2, PRKN, SPAG9, SLC22A2, SMN1, TRIM54, NDUFA7, SLC8A1, RPSA, DMD, MRPS5, ACADVL, GBF1, RNF139, ATP2B4, RIPK2, SPRY1, INTS7, IFNA7, COG2, ISCU, SMARCD3, SLC7A11, NUP62, SCN3B, GNGT1, RAMP3, MYO3B, GSK3B, MRPS26, NCAPD2, MT-ND6, NCR1, KRTAP10-7, KRTAP5-1, MAS1, PAX6, KLHL7, NOCT, MEN1, TAB3, HIVEP1, POLR2H, MAPK9, GSS, KAT2A, SNCA, TH, RPS6KA3, WWP2, OR2M5, HNRNPC, DRD3, H3C6, ATP6V0E2, NLK, RNF2, ITGA6, MCOLN3, OSBPL8, HOXA6, FGF8, POLG2, MRPS28, MAPK1, FZD5, GTF2I, HAPLN2, CD9, RPL8, C2CD2L, RPL13A, NCOR1, UBR5, MAP2K5, CCT5, USP14, SLC7A8, SUPT7L, CALCA, IL12RB1, SFTPA1, CTNNB1, UCHL5, SERPINA4, PRKCA, CDK1, ITPK1, GAA, ELMOD1, TRIM9, SPTAN1, UBE2C, GNB5, TFF1, GTF2A1, CBLB, PDE5A, KANK1, CAMK4, EPC1, EPB41L5, ACTC1, GMPR2, S100A14, THOC1, COX7A1, SATB2, LRRK2, TXNIP, CALM3, NLRC5, WDR33, RPA1, SLFN11, SCRIB, HSP90AB1, EPHA1, DBNL, SLC6A19, HDAC9, TPCN1, RITA1, DNHD1, SRF, RPL10L, OPN1MW2, IFNA1, MEGF8, RASGRF2, ANO6, PKD1L3, GFAP, CYTL1, TIPIN, UGT2B15, SPIN2B, CNGB1, TBC1D22B, TONSL, GFUS, NLGN2, SENP2, MAP10, MMS22L, LIAS, RPS16, MME, SCN7A, RPH3A, MED13, CIAPIN1, RPS17, MYO16, TMEM203, TOP3A, NACC2, SDR16C5, SIVA1, SLC25A15, FSHB, MTMR7, TAF12, MAL, IL1B, ST3GAL6, FLRT1, MYOCD, RBFOX2, ARID4A, BCAT2, GABRG2, HOXB4, SNTG1, LSM7, ITGB1BP1, PER1, SSTR1, NFATC4, GPC3, A2M, MAF, LTA4H, PARD6B, ZMYND8, PRKCI, SEC23IP, QRFP, GNA13, P3H2, THPO, ALG9, WDR77, IRF9, MAP3K3, ACP3, NAA38, IFT74, HLA-DRB4, RECQL4, MYRIP, POLR2I, ARRB2, RELN, OPN3, F3, LYPLA1, EPHB3, GNG8, ACOX1, PRMT1, BTN2A2, P2RX7, COLEC12, HES1, HBM, STX19, TENM1, SRSF2, PPHLN1, DSG4, KRT16, MBOAT1, NUP155, SNCG, SLC6A9, SERPINF1, CD1D, LPCAT4, TIAM1, PROX1, AKT1, RAB20, PECR, CDC42BPA, FLVCR1, PDGFRA, NUCB1, TP63, CENPI, COX7C, NAT9, ASCL1, RPS20, SLC39A5, CNOT2, PRPS1, PSMC2, NDUFS6, SLC2A9, SMAD4, TRPC1, CXCR3, QPRT, FOXF2, AURKA, PPP1R3A, CXCL2, MAP2K6, PIAS1, SLC13A2, FOLR1, PSME4, RASSF9, IFNG, PTK2B, AHCYL1, LALBA, SETMAR, MAP2K3, SFTPD, GSPT1, HIF1A, FLRT3, LIF, LGALS3BP, CDC45, TUBGCP6, IL6ST, BBS4, CITED1, C1QA, PRKCZ, COX7A2, DCN, BLOC1S6, ARHGEF7, HRAS, CDC73, SUPT20H, OR1S2, MAP2K7, FLI1, FLRT2, HTR2A, MED1, LOX, ECT2, PDE6G, FASN, RYR3, BIK, SOX15, AICDA, UQCRC2, HSD17B11, RHEB, SPICE1, YBX3, MLST8, ATP6V1E1, RNF128, MGST2, KDM6B, ARHGAP6, CCKBR, STAT5B, SLC30A9, NBN, IKBKG, BLTP3A, CD28, UCHL1, PAPOLG, HSPA1A, H2AC20, BAAT, CHP2, IP6K2, ORAI1, PCDHB12, ITGB1BP2, EHD1, ZNF586, APOBEC3A, MT3, H2BC12L, TNNC2, TGFBR2, HTR1F, TBX5, PCDHB9, CLRN1, LPCAT1, ACER3, STX11, FKBP4, CALCR, VAMP3, RAB21, ASAP1, WEE2, GPRASP3, P2RY6, NDUFB4, PTGIR, CYP39A1, BCCIP, HLA-E, VIPR2, DCPS, DUS1L, CTSZ, ST6GAL1, TAP2, SFRP1, PGM3, MTPN, MSX2, UBXN1, NCK2, TGIF2, COL28A1, RAB33B, HOXD13, SETDB2, SERINC3, ATP7A, DCTN6, ACOT8, AXL, NUP107, ETV2, ATP5IF1, CTSS, SRSF12, MTCL1, CENPH, RFTN2, AKR1B1, AGPAT2, XBP1, SERPINE1, TMEM11, PYCARD, HMGCS1, ALDH3B2, FABP2, BLK, BCR, CARTPT, HAVCR2, NOP10, PTPN11, AZI2, CXCL12, PDHA1, UPF1, NLRC4, C5AR1, KCNIP2, SPHK1, USP17L2, KDM1A, CCL7, CENPA, CD34, GRIN2D, SOX2, OTULIN, NTRK3, CHMP7, STRN4, COL8A2, MAP1S, CCDC85B, LIG1, NAGA, UGT1A7, RBPJ, AGFG1, MIF, MAP3K5, ARL8B, COL5A3, RAP1A, FKBP1B, TRA2B, GNAT2, ASNSD1, PIK3R2, DEFA1B, STK11, P2RX4, IZUMO1R, SPN, TMOD2, S100A8, KLHL12, AQP4, HSPG2, CDKN2A, TMPRSS13, MMP14, COG7, RRAGB, SLC27A4, RGN, EP300, RARA, KIF3C, CSNK1D, TNFSF4, BOK, XYLT2, OR7D4, SAR1B, TLR2, BOC, RPL30, RAB1A, MBP, CTC1, DYNLL2, GPAM, IHO1, EPAS1, TPR, AP5Z1, AKAP13, MYDGF, PRMT6, ITCH, FAS, CLDN20, RGS14, KRT1, FLG, HSD17B12, LSM11, OR2Y1, UBC, CHIT1, FGF9, HEY2, PLA2G1B, VPS16, NF1, SERPINA9, SLC26A5, DRD1, MLYCD, FA2H, OR10H4, SERPINB3, NCOA1, VEGFD, PSMC3, DYNC1I1, AP1M2, STYX, MRPL22, TRIM62, SLC39A10, UBE2D4, HCN2, CREBBP, NLE1, DNAI1, DCSTAMP, MGLL, NBL1, RASA1, CFTR, KLF16, RPS6KA6, ARHGAP11B, DRC9, MYH6, IRAK1, NPAT, FMN2, HSPA1L, EIF4H, ISLR2, HK2, COL6A3, FBXO5, PSMA5, IRX2, BAK1, CDKN2D, CASP12, TRIM25, PPARG, TBC1D25, MYO5A, ENY2, NCAPG2, ADORA1, PID1, DPYSL2, MAP3K7, RPL38, PDSS1, LIPA, DCTN2, CSNK1A1, GNRH1, FAM20B, PRELID1, SLC7A4, GATA4, CRYL1, SIK1, KCND2, PSMA6, SEC24B, GNAZ, GNAO1, ST14, HOXA2, TACSTD2, ACVR2B, DLL1, MOS, DKK1, CYP4B1, PDGFC, POLD4, DHRS4, CAMK2D, H3C8, AZGP1, MAGOHB, BRCA1, ITGAL, SMC6, SLC3A1, BMP4, DOC2B, THSD4, CLC, ANXA6, SEMA6A, MPV17L, TERF2IP, TGFB1, PRMT2, STOX1, UHMK1, SIDT1, KIF14, NCF4, DUSP19, WASHC3, ZEB1, FCGR3B, ZNF385A, AK2, AKT2, GPS1, TAB1, RAB3D, STX1A, GDI1, PSMB6, SRSF4, MMP11, HIPK2, RAB7A, UQCRFS1, KCNAB3, PRKG1, ABCB4, CWC27, RPS27A, TRIP11, NOS3, OR4D6, COX15, AMIGO3, EYA1, ACVR1B, EPHA8, CLIC5, TNK2, SDCBP, H2BC12, SLC22A10, ZC3H12A, MTOR, ALDH3A2, RTN4R, RPS12, ATRX, PRKACB, ST6GALNAC5, SRGAP2C, WNT9B, AQP5, KLF17, CERK, POLD3, AQP9, RPL10A, NIPSNAP2, ARID5B, WEE1, KRTAP10-2, SLC39A13, SLC4A8, C20orf173, MBD3, ELOA, MAP1B, GSTO2, SIRT1, BTK, ANAPC5, LONP2, EXT1, MED20, ADAM9, DNASE1L3, TRAF2, NOVA1, NHERF1, SKIC8, KCNE5, TLR7, PTAFR, AADACL4, IFITM3, ART1, TYROBP, PTGER4, MUL1, RHOG, TGFB3, CBX5, ELOC, SRC, FHL2, LGALS9, LHX4, GGTLC3, MAPK14, TFAP4, EFNB2, GPR161, SLC6A4, MAPK8, DOCK4, GPER1, SEMA4A, MYO10, PLG, DPP4, HAND2, HLA-A, FTH1, AGTR1, PSAP, IRAK2, FSCN2, RSPH1, EXOSC9, ADAM8, PER2, ASH1L, HEXIM1, TEX101, SLC25A12, PHACTR2, SYNGAP1, AGTRAP, ANAPC7, PIGB, STK38, FOXF1, RAB5B, GABRG1, GLUL, STMN2, PPT1, CLIP1, HBA2, KCNJ11, ASB2, GATA2, NRBP2, GPC2, CENPE, ZW10, NUP214, PNPLA8, GUCY2F, CDK5, DHRS3, CPS1, CDK2, SEH1L, EIF2AK4, TIRAP, KIF13A, ANK2, CD27, MSN, PRKCE, XPC, FZR1, GCK, OGG1, SYT7, TRH, ELOVL4, IFNA4, TNFRSF1A, SLC8A2, PAK1, PSMD8, PRDM5, MTNR1A, ASCL5, ATF6, TAS2R46, CSF2, UTP14A, OR51D1, HORMAD1, CHRNB4, PLA2G10, SH2B2, MDM2, SNRPD3, GHRL, PPFIA4, GRB2, TRPM5, ALB, CTPS1, PRDX3, NDUFB1, GBA3, PSMB7, RAB11A, PDPN, BIRC2, CD40LG, RECQL5, DKKL1, CTCF, GMEB1, NASP, TXK, EPS8, SMAD2, RXRA, SLC43A2, RIC8B, CD6, PSMD10, TBL2, SPARC, LEF1, DACT1, SEPSECS, ESPN, BCL2, FABP9, PARVA, MLIP, ARL2, SERPINB12, PTGDR, IL23A, NOX5, ARPC1A, STIL, KRIT1, ATG10, BLOC1S4, POLR2D, WNT3A, NSDHL, PIK3C2B, TP73, DGAT2, PTCD3, ALDH6A1, SLC1A5, RAB8A, SRSF1, ABLIM1, NEDD4, GABRB1, TRPV4, HSPH1, RHOU, CLU, PABPC1, FZD1, SHTN1, DLGAP5, LATS2, CHCHD10, PPP3R1, NOTCH1, UBE2N, SLC22A3, SEMA5A, SFN, SNAI2, CCL25, PECAM1, APOBEC1, SLC9A6, BBC3, NSG2, MED17, XDH, TLR9, ECI1, TTC17, CCL2, NOTCH3, SLC12A6, CD79B, WASHC1, RAB13, IGF1, ESS2, ICAM5, CHID1, INPP5E, RAC3, CALM1, BMP2, ENTPD1, SLIT3, BCL2L11, SLC30A3, DCT, ITGB1, SYN3, DCUN1D1, IL18, ALDH1A2, SYTL5, NDUFS2, FLOT2, ACSL4, LIMCH1, RPS18, PPP1R3G, HMGB2, HMGB1, ATR, S100B, IL37, SHANK2, RPL36AL, GBP5, CDKL5, IVD, GFPT1, ADIPOQ, NRDC, RAD50, GNB3, TRPC6, SPTBN4, CSNK1E, NPY5R, OPRM1, RTN4RL2, KIF7, SCN8A, CD86, CBX8, HMMR, SCO2, TNFRSF1B, ACSM1, OXTR, IL33, SNX1, HERC5, RPS2, TLR5, GRIN3A, CYB561D1, SNX12, HEMK2, MKS1, UTP23, IL19, SIRT6, BRCC3, PAF1, SHC1, DIS3, MCM5, MNS1, DTX1, AGBL2, DAP, BCL2L13, INPP5K, COTL1, SLC26A6, WNT16, BCL3, EDN1, NEO1, FANCI, SRSF3, VCP, STARD9, STIM2, FN1, CXCR1, CTSK, EDAR, EIF6, WWTR1, HK1, CCL5, TLR3, ADA, MORF4L2, ARHGAP18, ARHGDIG, CRADD, UBE3A, SALL4, ITGA9, WRN, AXIN1, CD2, F2RL1, ITGA2, SMS, ROPN1B, TSC1, FARP1, GTSE1, PSMD14, RP1L1, GRN, STK4, ERBB4, WDR46, VIL1, MAPK10, DOCK6, AMBRA1, PDE4D, IL1RAPL1, LIPE, DLG4, UFL1, SPDYA, TNNI1, GNG3, MAEA, TFAM, NTRK1, ATF5, SMC3, RICTOR, NR1D1, C14orf39, ATG3, DAXX, PYDC2, PICK1, SCARA5, CALM2, ALDH5A1, ATP1B3, CUL3, POFUT1, SLC7A7, FOXC2, INSR, SNRNP200, CNNM4, OGDH, HFE, ALDOA, GNAQ, GXYLT2, FADS2, IFNA8, ZNRF3, BGLAP, NR5A1, FBXL15, CABP1, FMOD, SLC16A8, HAND1, RNF7, RFWD3, TRMT13, GNG7, RBM15, PSME1, NDUFAF6, CLASP2, NUDT4, SLC44A2, DHRS9, SLC25A1, LRSAM1, NPM1, DUSP1, ATP5F1D, RPS15, HDAC3, TDP1, PLPP3, MECP2, CD274, CD163L1, TMEM67, NR2E3, RPS6KA1, EGFR, FDXR, HYAL2, METAP1, ATM, GAP43, PDLIM5, PSMB4, PPP3CB, DNM1L, SLU7, MEF2D, TMBIM1, HJV, VEGFA, DAP3, MAP4K2, RAB27A, EPS15, TIMM10, IL36B, RAB11B, CXCL10, ARF6, SULT1A1, BSG, YWHAZ, ITGB5, KLK4, IL12B, NDUFB10, SLC6A3, RMDN3, NGFR, TMX3, MAPK11, PPIL2, SMO, GTF2H3, ADCY6, U2SURP, UBQLN2, UBP1, LNPEP, KLHL21, ANXA2, CCSAP, RC3H1, HNRNPK, NFKB1, BCAN, FOXP3, INPP1, SHH, RFFL, FBXW11, KCMF1, MED12, MGARP, ADM2, JUP, ANKRD1, KCTD14
Column: pone.0200003.s006.txt--Unnamed_94

Genes (1467): MNS1, ARHGEF2, ASPM, FYB1, EGR2, SMPD3, EGFR, KCNA1, OTUD7B, PDHB, TWIST1, RPL3L, STC1, EPHB1, POLR1F, NLRP3, TYW3, KCNAB1, VAMP7, CCNC, CDC45, MAPK8IP1, HLA-C, CADPS2, BAD, EMC2, MLXIPL, SLC10A6, PLCB1, MTMR6, LDLRAP1, PAQR7, TFAP4, BTK, PCYT1B, SCGB1A1, FBLN1, FKBP4, HSD17B4, SNRNP70, RECQL5, SNF8, NPY1R, RPA1, CYP1A2, SYNDIG1, SCN10A, TESC, TBXT, ITGAL, HNRNPA1, CXCL5, PSMD5, MAPK13, GNRH1, GGTLC2, RTN4R, APLN, TTC9C, DGAT2, MED6, TRPC1, CELSR2, H2AC4, NEU1, MYC, PPP1R1C, PPP1R26, EHD1, ATP6V1B1, POM121C, ATG4D, RPS19, VCAM1, CHST12, TLR2, TNRC6B, PPIF, KRTAP22-2, RPGRIP1L, GAL3ST4, CDKL5, GRHL2, GHR, TRIAP1, SFTPA1, PIH1D1, ACTR3, CCND1, CSNK2A1, CALCRL, CDC42BPB, PPA2, KIAA0319, ZAP70, MVD, TRIM6, HRAS, CLASP2, EME1, CRHR1, ARF4, WARS2, GCLM, RAC1, BMP2, RPL19, FDX1, MAPK12, CDK5, MYB, FCER1A, IFIT1, ADH4, ULK2, MAP2K4, GPAA1, SRGAP2, UBIAD1, PPP1R15A, C1QC, EGR1, GDF3, PLD6, PRDX3, MRM1, S100A9, PPP2CA, ANO7, OSM, CYP24A1, NFIB, TNK2, GRIN2A, CASC3, CASP9, CFD, FGF10, PSMA3, NCBP2, SLC6A15, ASIC5, FOXA3, ANXA1, ABCG1, PIP5K1C, NKX2-5, ELN, UGT1A10, PCBD1, CCL13, CSF1, CXCL9, USF2, IL1B, CDY2B, EYA4, NDUFA1, COL19A1, RAB21, WNT7A, RFC2, PSMF1, PIGW, KIF13A, PLA2G12A, PTK2B, MYH3, KIF9, FOS, TH, DNAAF1, KAT2B, CLASP1, EMP2, TGFB2, NAA25, EDNRB, GADD45B, SNX6, RARG, ITGB1, HES1, METTL3, NAPRT, TRPC6, ADNP2, FMR1, CHSY3, S100B, ATP6V1G3, GBA2, IRAK4, AURKA, NEUROD4, RPS3A, ATP6V0A2, MYOD1, ARFGAP1, SLC30A1, TTC23L, CRK, B3GLCT, BCR, NEIL3, CRAT, ADGRV1, SLC24A5, PIK3C3, AHI1, SCAMP5, PSMA6, HNRNPA3, RAB23, EFNA1, IFNA21, SLC15A3, PRRX1, RPL27A, SOS1, SFRP5, TBX15, CITED1, RPS23, PCDH8, IFNA2, SMAD4, TRIM14, PKP4, AREG, PRPF6, MMP10, CACNA1C, UCHL1, GNPDA2, ARIH1, VASP, HAMP, INPP5F, NUP155, MYH13, PFN1, BMP3, SLIRP, CASP7, MKI67, PBK, PIK3CA, ROCK1, SOX11, RILP, GK2, OR9A4, PSMG4, RHOC, WDR75, SLC12A3, ABAT, UBE2V2, GANAB, PLAGL2, PICALM, ATP5MG, SUPT6H, HLTF, PCSK6, NUP133, CADM3, CLEC5A, DCLK2, SIRT4, VAV3, RANBP9, GAB2, LIN28B, BCL3, FGFR1, CTNNA1, MAN2B2, SEMA3C, SMARCAD1, NDUFA9, TYRO3, UQCRC1, KLHL24, KDM6A, GSTP1, PDGFB, RPS27A, SMAD1, ANOS1, ANAPC10, MIEN1, RERG, KDM5D, GCLC, BBC3, F2R, HLA-DQA1, LONP2, CCNA2, RTN4, KLHL2, PROX1, IFT140, MMUT, MX2, SNAP25, DVL2, DNAH11, TMEM97, RAB17, TMEM178A, FLNA, AXIN2, OR5H14, NACC2, SOD1, CCL26, EEF2, PLCG1, NID2, OGDHL, ALOX5AP, PUSL1, SPRY2, BIRC5, ATF5, TOX3, CLDN16, MEN1, MMP14, TNFRSF4, CARTPT, GHRH, STX18, CCDC92, AKAP6, NTRK3, DDIT4, F2RL1, AASS, SGPL1, STK4, STXBP2, ADAM9, REC8, CDK19, HSPA1A, PIK3AP1, RAP1B, CRADD, SARDH, PSMA4, DSE, ANKRD27, TRAF3IP2, GCG, CLN5, MT-ND6, RPS15, TUB, STRA6, TIAM1, TNF, MUSK, UBA52, ANKS4B, STAR, TRHDE, MTMR2, MARF1, MAVS, UQCRH, MEIS3, RAMP3, ADH7, MEF2C, NUP88, COL5A1, TGFB3, SLC16A11, EIF2AK3, COX4I1, PLA2G6, PLA2G2D, SYNM, CIMAP3, RPL35A, EPHA8, PLA2G4E, SRXN1, RNF121, BAMBI, KCNG4, CCL17, APEH, QDPR, ACOX3, NDC80, TERF1, TPI1, NHP2, PRKN, RAN, CHERP, PPP5C, RBFOX3, HPR, RAD50, MAT2B, IQGAP2, DVL3, WAC, CCT7, PRKACG, CSNK1D, CD109, CDK2, CERS2, ATP5MF, H4C6, FGF14, DDB1, FAM20C, PSMC3, AQP2, AGT, BIK, FRY, GRM7, IFNB1, NR1H4, STUB1, GLS2, PHF23, MRPS2, VNN1, CRTC1, MBOAT2, MED17, BTRC, CALHM5, FLRT3, WDR1, SSPN, MSX2, ERBB2, ATP11A, BARHL2, PHB2, SPTBN2, PPARGC1B, TAF12, SPIN1, CRTAC1, INPP1, DPYSL2, OASL, TPM1, ADRB2, NCF1, AP1B1, HBEGF, DNMT1, CD55, HSF1, STXBP5, PLVAP, SNCA, MTPN, CD244, KANK1, GRID2IP, IL17B, ZFP36L2, SLC25A5, OPRK1, ATP8B1, AGPAT5, CFH, XRN1, CCL5, DNAH5, SEH1L, APOA2, DRD2, NKX6-1, CA2, PPP1CA, CATSPER2, DYRK2, PKD2, NTSR2, MDH1, EPHA4, NAV1, SMAD7, FCER1G, BFAR, CHMP2A, POLR2G, MTHFS, ABCD1, GREM1, ELL, SPARC, TBC1D5, RRAGA, CHAC1, MYBBP1A, RAB27A, CDC6, ZNF431, NDUFB8, LARGE1, BAAT, CDKN2B, CYB5R4, PDX1, HRH1, RPS6KA4, TNFRSF1A, COPS8, NHLRC1, OPN4, LHX2, KIF1A, VIL1, MRAP2, RAB39B, GABRA5, E2F3, WDR5, SMARCD3, AKT2, GHSR, TAF11, EDN1, TMEM165, SLC12A6, PIGP, MECP2, SNAI2, CPSF1, ENPP7, TMEM176A, RASGRP1, PRKCZ, CCL18, RNF207, SNRPE, UBB, MOCOS, NCAPG, VPS26A, CYP2A6, TIRAP, PRKCA, CPSF3, GNAI2, TIA1, FGF8, RPS13, BCAR1, HPCA, TGFBR1, PAFAH1B1, PRODH, SLC33A2, TSPY2, SEMA4A, HTR5A, ATP8A2, IFNGR1, LAMB2, NEDD1, HS3ST5, RPL14, MYO6, RHEBL1, MYRIP, IFT43, MAP3K20, KCNJ2, MAPK8, CAV1, NAB1, KCNN4, DSG3, SNTG1, PPARD, BMP5, IL23A, MED1, CACNG2, OCRL, GCK, NRTN, PGAM5, PLCZ1, SERPINB12, MAZ, XPR1, CDC5L, ASH2L, JOSD1, WWTR1, SLC31A1, MCM3AP, HSPG2, PRKAA1, TNNC1, CNR1, MAG, VIM, MAP3K12, SLC11A2, IFT80, BCL10, HNRNPA2B1, PML, NR2E1, CD74, B4GALT3, MRPL47, CENPT, TRPV3, EIF3M, YBX3, ASAP1, RGN, RPS18, YAP1, FASTKD1, FBXW7, EIF2B3, MAPK1, CTSD, PTPRO, MT3, CD276, LOXHD1, KCNE5, NRP1, ARHGAP26, SUN1, SPAG9, PLK3, VAMP8, EIF4A2, OTOF, SRSF7, TPR, SLC9C1, HIF1A, IFT20, MUC21, EPRS1, AKAP4, C4BPB, H3C11, NFKBIL1, TAF9B, IL15, CDC42, DLG1, COX6C, PSEN1, UCN, CYP1B1, ATG5, KDM5A, FOXD1, SLC9A7, FMO3, PDYN, IDI1, NPY5R, GLI2, EPS8L2, CD28, ITGA5, HPX, CDKN1A, ICAM1, PTGS2, WNT5A, DTL, PURA, PSME2, ITGB5, ITGAV, GPD1L, SYNCRIP, VSIR, CD34, CSK, C4BPA, IFNW1, GRIN1, RANBP2, LILRB2, CCNQ, BRD2, RIOK1, ITPKA, CHMP1B, SPRN, MAP10, BHMT, SPRR2E, BST2, CNTF, AXIN1, TIMM13, DHX9, PLCB3, HTN1, MGMT, PTPN6, GAS6, TENT4B, ARL6, YY1, NCOA2, MIGA1, DYNC1LI1, COL5A2, FBXO43, MELTF, GALR1, APCS, HDAC6, CCNB1, PTGDR2, RNF8, GABRB3, TGIF1, DNM1L, TUBB, ZFP36L1, ITGB1BP1, FSHR, CFAP45, SLC4A10, SGO2, ADGRG6, PLEKHG4B, SMURF1, FOXO3, APLP2, FGF23, PSMD9, HERPUD1, ERAP1, EPGN, PARK7, NLRP12, NKX3-1, HAVCR2, DCLRE1A, PMAIP1, SETD4, NFKB1, CCL11, BMP10, TP53, PIK3CD, ST8SIA6, QSOX2, RGS19, HEY1, E2F7, TTLL3, YWHAZ, NAPEPLD, YWHAB, CCNT1, HLA-DRB1, BAIAP2L2, TET2, B4GALT1, LAT, AMY1A, TNXB, STAT3, ALOX15, MCM2, EFEMP1, SPTBN5, GNAT2, SRC, ATP6V0D1, DAB1, PARD3, NCOA1, GPX5, ITPR2, CEP192, HJURP, SYTL2, MAPK7, ANXA5, NPNT, PIK3R3, CALM1, TRH, CFTR, ACP5, WLS, GFAP, TSEN2, CCN1, MUC6, ADIPOR1, RPS28, MYO18A, CTSZ, EXO1, GDNF, RCC1, U2AF2, KIT, C6orf89, FUT5, PSMA7, CARMIL2, FN1, GRID2, GLRX3, AADAT, HBM, DNAJC5, BPTF, MECOM, RASAL1, BMPR2, ERRFI1, SLC15A1, GRIK1, TOMM20L, RPS9, ABHD6, AQP9, XBP1, SGMS1, MTRR, CSF2RA, CDY1B, IL10, BMP4, CCL21, NSG1, OR1S1, ETNPPL, CXCL10, GABRA3, COX5B, COX4I2, PSMB7, EREG, CMTM7, EPHA2, SETD7, FGF6, LRRC15, TNFRSF11A, GPER1, FGFR4, SHH, RAB7B, NLRP1, CSPG5, BMP8B, NUP35, DHRS9, SLC12A4, TNFRSF11B, IL31RA, CBX5, CRH, C1QTNF3, SHC1, CDC123, SRSF4, MYO1C, LATS2, SERPINB11, SRF, LCE2A, UQCRFS1, SEC22C, ZFAND2B, FARS2, MSI2, DDX51, CCL4L2, IL17RC, CENPK, BTN3A1, RDH5, WBP2, RAB11FIP4, CHRNA6, OR8K3, SLC25A17, PYCARD, FHL3, PSMB1, AMPD2, RAB41, ACTN2, SFRP1, KLHL41, BNIP3, OR2Y1, KCNMB4, TMEM219, CENPC, SIX2, DHX29, DNAI1, ALDOA, PTGR1, SLC9A1, OVOL1, LAMP5, SYT1, ADORA2B, HTR2C, PGAM2, PSG5, GPLD1, TMEM39B, HGD, PTDSS2, CNOT7, RIC8A, GCDH, NOTCH1, PTGER3, WWOX, LYN, SLC22A8, MACF1, CSF1R, PTGES3, RNGTT, WNT4, TCF7L2, RIDA, HS3ST3A1, CUL7, APOC3, IL1R2, ADORA2A, ABCC5, CHUK, MMP2, SDHAF1, ALOXE3, TNFSF13, BOC, GPR83, CASP3, PSMD8, ALPI, MAPK10, ARIH2, SYCP1, NRL, POLR2J, SAG, RTN4RL2, TRIM28, RAB5A, HCLS1, HTT, ASB1, TMOD4, CYCS, MGAT1, GALNT11, RBM41, FGD3, TRAF2, DDAH1, FMN1, TRAF6, DNMT3A, SRCAP, FEZF1, CLCN3, VIT, AP5M1, TBX18, NTF3, CHAT, MIEF2, SEMA3F, FBN2, ZFYVE19, ATRX, MMP13, CHRNA4, MYO5A, OR56A5, SLC26A3, PER2, NTS, KRT1, TRPV4, STOM, NCBP1, ADIPOQ, MLH1, NDUFB11, CNGA1, SOX4, NAMPT, TRIOBP, RAB2B, TMEM175, CPB2, BIRC2, KIF20A, GAPDH, CLTC, CYP1A1, CCL19, TAPT1, ZNF706, SUSD4, PAWR, ATP1B1, IRAK3, TBPL1, BABAM2, LPAR1, CALB2, SPTLC1, MRPS14, CENPP, P3H1, GABRP, RNF139, SMARCA4, ACADM, RPL39, POU2F2, RSAD2, ATP6V1A, TRIM39, SLC35D1, TFIP11, CHI3L1, GUCY1A1, MED26, ACMSD, HSPA12B, MRPL55, CLDN7, LAMP2, RYR3, HSPA8, GLDC, GDF11, PTEN, FABP12, KLHL21, CIMAP2, ZNF296, CHCHD4, GAR1, SLC1A3, RABGEF1, TLR7, TSKS, APP, MAP3K11, CDS1, ZC3HAV1, PTH, NLRP5, IL20, CDH23, TCF7, APOE, TMF1, RRN3, DAXX, RNF43, ALOX12, PTPRD, CMPK1, MYL11, TUBGCP6, DAP, CUL2, AMIGO1, EMB, NEUROD1, MAP3K10, CSN2, YWHAQ, MAD2L2, ABCA1, CDK6, RPS6KB1, HLA-DQB2, GORASP2, IFNA7, BCL11B, FOLR2, SRSF3, TAF4, FAS, DNAJA1, CSH2, SMARCA1, RPL6, WNT3A, OPN1SW, HPRT1, PRPH2, CTNS, USP11, SLITRK3, RGS3, BYSL, FGF13, TMPRSS15, SULF1, PYGB, HFM1, STIM2, XPO1, GFPT2, DENND5B, RANGAP1, EME2, DENND6A, HOXD1, CABP4, DCK, METTL2B, LOXL3, RNF6, RPL23, CYP21A2, OR2M3, ITCH, GSTO1, PSMD10, VAV2, ERCC2, NOL3, NTRK1, H4C9, KRTAP15-1, TFPI, GATA3, SMO, PCM1, MFAP2, TSPYL4, IGF1, GTSE1, MTERF1, GGH, NRG1, PPP3CA, FBLIM1, RGS14, GJA1, ACAD11, FHOD3, DLC1, IGF2, CCL28, CYP26C1, MYO5C, CD1C, EIF2AK4, SFRP2, PSMB9, RASA4, ARHGAP4, AP2B1, RASGRF1, BDNF, MRPL19, NF1, CNTN5, MET, ATP1B4, CCL3, GOLGA2, UBE2A, MATN1, VTI1B, PAPSS1, TMPRSS3, AEN, PYDC1, AGMAT, EDN2, MINK1, DOC2B, SLC29A2, LGALS9, CCDC47, PRKACA, PIGB, POLR2D, TNFRSF14, DPP4, HSD17B2, AIFM1, SEC24A, KCNE1, SYK, MAP4K4, ELOC, SYCP2, COPB1, INS, MYL2, SLIT2, PRDM1, BMP1, WT1, AP2A2, GRHPR, RPLP1, CENPF, BAX, MFF, SNRPG, ZNF534, CDC20, ELP2, WNT5B, TSPYL2, DHX30, COMMD1, COL4A5, MRPL50, MYLK, EXOC8, SLC34A3, MED25, NKD2, RHOB, NGFR, TSPO, CLCA1, FAAH, TGFB1I1, NLGN2, KDM3A, TBX1, PENK, ALCAM, ADM, RFX4, ANGPT4, CCR10, NADSYN1, WNT9B, BTG2, TIMM22, HMGB1, NR2F2, ACSM6, CDK5R1, MAML1, TLR1, TINF2, H3C13, RB1, SLC26A4, KCNB1, IL5, OGN, ZC3H14, ENC1, TGFB1, GOLIM4, KRT83, NOX4, CALM2, POMC, ABCC8, MSX1, CAMK2A, PRKAG2, PRPF19, HPSE, PCNT, RABIF, EIF2B4, NRG4, VAV1, RCSD1, ETV5, CUL5, IFNA8, REV1, VDR, APOC2, CAMK1D, BAK1, NDUFA13, PHLDB2, NOCT, MIP, APOC1, CTNNB1, TRPM4, HTR2B, PRKDC, SYT16, GNG4, TNP1, KLB, PATL1, CXCR4, FAM110C, IPO5, GSK3B, ZPR1, OTC, PLA2G4A, RAB8A, OFD1, NEK8, FKBP1B, RARRES2, MMP9, GNRHR, SREBF1, XPOT, CDKN1C, DTNBP1, CLIC4, NOG, HOXA5, SLC25A16, H2BC11, ZNF639, ARHGEF39, PACSIN1, SAP18, SCNN1D, CSNK1A1, HMGCR, SCX, SLC47A1, SELP, BRCA2, FOXO1, AP1G1, CDT1, NCBP3, TRIM11, THNSL2, KIR2DL1, KCNQ4, CCNE1, RICTOR, DECR2, PRICKLE1, PIK3C2G, STAP1, ATP5IF1, SLC38A3, TRHR, HSPB1, FNDC3A, SCN8A, PRKCD, MME, FGF2, ACVR1, AGRN, MTOR, ARHGEF7, ADAM28, BLM, NT5C1B, TNFRSF18, ITGB3, HADH, GCGR, S1PR1, EP300, TNFSF12, PLXNB3, FRMD7, FADD, TM7SF2, ATRN, AURKC, KLRC4-KLRK1, H3C12, GLRA1, DCAF13, FAT4, CELF1, TAF6L, HARS2, BRD9, PTPRZ1, CKMT2, SLC16A10, GABRG1, PCK1, ZNF620, AKAP7, CENPI, SLC7A2, TGFA, MLST8, H3C1, TAF10, AVPR1A, GCSH, ACP3, AGTR2, RELB, ZBTB1, CHRNB2, CDK16, CHD3, MED12, ACE, STRC, MAN2C1, NR2C2, CEBPB, GNA13, WNT8B, LAX1, ASAP3, STAT5B, NTRK2, FIG4, MICAL2, RBPMS, CDHR4, ARFRP1, PTGER2, MAP1S, NR1D2, PIK3R2, MMP8, CUL4B, ARF1, MAF, CHMP4C, TF, TNKS, DDX24, MPST, SF3B1
Column: pone.0200003.s006.txt--Unnamed_95

Paper: PMC6049916 (part 34 of 145)
